Paper: PMC5033653 (part 13 of 20)
Gene lists read by software from the paper's tables and supplementary files (Rummagene). Names were converted to human gene symbols, whatever the organism studied; row order is not kept.

Column: NIHMS753666-supplement-2.xlsx-pVA02-GENE_SYMBOLS_CANONICAL
Genes (1292): SACK1D, SESN2, BNIP5, SPMAP2, ZNF98, GOLGA6C, CLCN1, TBC1D5, ANKH, TTC7A, NFXL1, NOP9, USH2A, OR2L5, TUBAL3, TBC1D3G, PTER, PGRMC2, SKA3, MED13, ESYT3, EP400, IGSF9B, FKBP10, SLC22A10, GAGE2A, GABRR2, ZAR1L, CTBP2, ATXN1, FOXD4L6, VGLL3, TP53I13, NAF1, LRRC7, BCL9L, TNFRSF10C, CWH43, PYGL, ABRAXAS2, GOLGA8Q, DAAM1, TRIOBP, NAV3, LANCL3, VSIR, CD209, CYP24A1, KRTAP4-7, FRMD4A, CACNA1A, CD93, DNAJC13, NME9, RIPOR3, XRCC4, FAM47A, PRX, KNTC1, ZNF578, HLA-DQA2, CACNA1D, KRTAP9-4, EEF1AKMT3, AOC1, ATG16L2, LRRC72, MUC2, ZNRD2, PTPRK, RGPD3, STX8, ZNF530, COL8A1, PRRC2A, ZBBX, AGAP4, IGFN1, NOTCH3, LIX1L, FOXB2, LRP2, PCDHB4, MINDY2, ZNF841, ZNF729, SH3GL1, PTPN23, ZNF568, SLC45A1, DNAAF3, DRC1, NBPF6, FUT7, RIMBP3, COL5A2, TCTN1, KIF15, C22orf23, RAVER2, PTGFRN, SERPING1, DENND4B, RASSF8, DIP2B, COLEC11, IFT70A, VRTN, TRIB3, NUP98, ZDHHC11, ARID4B, DQX1, ARHGAP11A, HOXD3, USF3, A2ML1, ARID1B, APOB, TOP6BL, MINDY4, MUC12, IL12RB2, HECTD4, CMYA5, DACT3, DBP, ROR2, OR4A16, SLC4A8, KDM4C, POLE, FBN3, CDHR5, SYT8, EFCAB5, IGFBP1, TARM1, ZNF234, VPS8, NIBAN2, RPN1, GALNT18, TIGIT, GMPPB, AGAP5, XIRP2, NCR1, BLVRB, FMN1, ATF7IP, PRAM1, VCX3B, TRPV4, ACSM3, STX18, ZBTB48, IGSF22, GOLGA8O, TBK1, ACSF3, ITPKA, DGKQ, CFTR, COPG2, KDM2B, FAXDC2, SEMG1, ZNF66, PRG4, SLC5A6, RALY, EPS15L1, OR2T2, SAXO4, MACF1, TNRC18, TSPO, SPHKAP, DIP2A, PLAUR, ZNF417, ABCC2, ASS1, HTR3A, FBXW8, COL8A2, TBP, LRRC37A, SPMIP8, TYMP, SHANK3, KRTAP9-9, NKX3-2, MRPS2, RBM19, FSCB, ZNF136, DDX31, PACRG, DOCK2, HHIPL2, ATP2A3, PPM1A, LPAR4, NAA16, NPRL2, SSTR1, SOX30, ADH5, CTDP1, TICAM1, XCL2, OR5AU1, ANO5, ZNRF4, GREB1, CD276, SHROOM1, USP35, TCHH, PDE11A, POLQ, GCAT, SKIDA1, PLEC, MAGEE1, SH3KBP1, DRD4, ADAT1, CLN6, GSC2, OSBPL3, RBP3, OR5B3, MRC1, ZNF320, CCDC191, KIF13B, PLCB3, ASPN, GOLGA6L10, ZNF429, HLA-B, FAAP20, NOTCH2, TMC6, TMEM86B, NHLRC3, TMC5, CP, KRT8, SERPINA1, OR1S2, PHF14, TIMCC, TMC4, SHOX2, KRTAP4-5, ADGRL1, VWA5B2, SARM1, CABLES1, OIP5, COL6A2, B4GALT3, NOMO3, SCAF11, NPC1, MLPH, ZNF8, LIAT1, GLI1, CENPN, HLA-DQB1, CDK11B, KCNK5, HOXC12, EPHB1, ZNF343, RP1L1, AP3B1, NACAD, ADAMTS12, MUC17, GARIN4, FOSB, TPTE2, SCN4A, RGPD2, ZNF835, HLA-DQA1, OR6C3, ALPG, FLII, FOXK2, SOX4, OR2M3, ATRX, KIF24, WDR87, TAF9B, GDF11, TENT5A, RNF19B, GPBP1L1, PRAMEF4, TRIM49C, PRAMEF11, ERCC8, ZNF479, COL4A3, ZNF440, CD300A, KIF1A, ABCB8, MAMDC4, ANKRD27, PDZD2, MUC19, AIDA, ZDHHC20, TUBGCP6, NOMO1, ZNF385C, NUTM2G, ZNF90, RPTN, GAB2, PLG, SPANXC, PCDHA7, HGFAC, RNF25, LOXHD1, PSME1, MTF1, AMY1C, P2RY6, CIC, CACNA1C, SELL, INTS9, IP6K3, ABCB11, MAGED2, AHI1, DNAH7, ZNF469, LIPI, MYF6, SLC36A3, RALGPS1, BOD1L1, PCNX2, PRR12, FMNL1, ZNF606, TBC1D3F, PSMB11, SERHL2, FZD10, IL16, HLA-DRB5, ZNF629, RIN2, VAC14, ZNF419, LTBP1, ZFHX4, STEAP3, GPSM1, SMARCA2, PRKAA2, CDH15, ENDOU, FAM47C, ADCK2, BCL2L12, FASN, AREL1, TGM6, KRTAP5-4, LCN1, ZBTB47, PRDM16, CCT6B, KCNH6, ZNF845, ZNF74, MFSD2B, HAS2, MAGEC1, KRTAP10-12, DENND5B, PGAP1, ADAM23, GALP, VSIG10L, CHAF1A, TET1, TDRD9, CEP128, ALG13, TAF15, FAM13B, GLIS3, NEXN, KRTAP10-6, OR4F17, OR51A4, C8orf48, LDHD, HES3, FCGR2A, SEH1L, USP36, CCDC88C, ZNF471, MUC8, ARSH, ADAMTS14, SP8, EXD3, LCN6, PHF10, MED13L, TRIP11, BCR, TPSAB1, HPSE2, GSN, GOLGA8S, PER3, TMEM131, ABCA6, TEKTIP1, SLC34A3, TLX3, PODN, SPICE1, ZNF254, ZAN, GOLGA8T, ARMCX4, HRC, DCAF12L2, RTEL1, CD248, AP1G2, CCNI2, C19orf25, ADNP2, QRICH2, GID4, OBSCN, CCDC177, ZNF280D, FAM186A, OR9I1, HECTD3, THADA, HNRNPA0, OR5D14, ANGPTL6, KRTAP4-2, EVL, RNF31, TMEM247, PRAMEF2, POTEH, NOTCH4, USP26, SLC38A11, EPYC, FGG, GRK1, PTPRQ, CD320, MAPRE1, PHYH, MEIS3, SSR3, TAF4, IRF3, DNAH6, BPI, FOXO6, ZNG1A, NBPF1, RPL14, CDH26, SRCAP, ASCL2, GLUD2, RAPGEF3, GTF2E1, NOC4L, C14orf132, ZNF700, HADHB, TRPM1, KRTAP9-1, ANKZF1, IGSF6, ZNF106, RTTN, CRNN, NID2, CLIC5, TPRA1, CCDC81, PLIN4, HSP90AA1, NAIP, KIAA1614, NLRP8, CDC42BPG, ABCC10, MROH2A, HOXC4, ATP1A4, TCAF2, COLGALT2, ALPK1, TSPAN16, MIEF1, MAP7, ERICH6, KDM5B, ATP2C2, CRBN, ZFHX3, LRRC71, KRTAP10-1, ZNG1B, PTPN13, FANCF, CLDN23, CEBPB, TESK1, KRTAP5-1, ADAMTS7, TEX2, CTCF, CCDC78, NCOR2, SPATA13, ITIH1, PLLP, CRYGD, PABPC3, USP17L18, MKI67, FBLN2, TDRD6, P2RX2, ZIC5, RBMXL3, KRTAP2-4, NRG3, SF3B2, PRTG, HOXD1, SH3TC2, FUT3, PREX1, WASHC4, KDM6B, NBPF15, TOGARAM1, DGKH, DTX3L, SYNE1, KRTAP10-7, ITGAL, ABHD17A, YEATS2, MEAK7, SUOX, EMSY, CCDC61, PAQR5, LILRA6, GSE1, TTLL2, RCAN1, ARSD, FAHD1, TACC2, CFAP44, SCARF1, OR7E24, DDI2, MAP3K6, WDR62, PCDHB15, SELE, BICRA, TSPEAR, KRTAP5-8, TPM4, MRGPRF, BHLHE22, HS1BP3, SPPL2C, KIF13A, SP3, CST2, DAAM2, C5orf22, ATP23, KMT2E, ABCG8, MUC7, ELMO3, TTC38, KRTAP4-8, PLEKHG6, SLC9A3, FTCD, OCM, POTEE, CSPG4, HPS4, PPP2R1B, TPX2, HECW2, NLRP5, ZNF708, SIPA1L2, FOXD4L5, KCTD19, PTPRE, FBF1, MICAL2, TMEM216, TYK2, TRIM48, ZNF154, TIGD7, XKR9, NTSR1, TIAM2, GOLGA8H, UNC5A, MUC21, IFNL2, CEP295, PRAMEF1, NPIPA5, ANKAR, ZNF599, AVEN, SLC14A2, ACIN1, MUC16, GJC2, NBAS, KRT18, ITPRID1, SGSH, NLRP4, HRCT1, MICAL3, TMEM140, RPS6KA4, GTF2IRD2B, CFAP20DC, DIPK1C, CSF2RA, NBPF10, OR10H5, DVL1, CCDC9B, AKIRIN1, F5, VEZF1, CDK5RAP3, ZNF728, PMM1, PDE4DIP, CADPS, MARCHF3, PDILT, ZNF655, CEP126, SLC16A8, KRTAP10-2, ARHGEF16, LPA, XAB2, GALNT6, USP17L2, NOXO1, SMCR8, DGCR6L, PRAMEF5, BAZ2A, TAL1, CNTN5, MICU2, TARS2, C16orf90, EXTL3, IMPDH1, OCA2, HSF1, PLEKHG4B, ZNF189, NCKAP5, SLC22A31, ALPK3, UBXN11, PRB4, FANCG, NWD1, MDC1, KRTAP5-10, CLEC18A, SLC27A3, SCMH1, ZBTB20, EPHB2, ZP4, NOTCH1, UPF2, KCNC3, NOL4L, DACH1, ALDOB, NEFH, POLK, DCPS, RFX7, POMC, PRB2, SRP72, LUC7L, ZYX, SPRN, APC, NOP14, GABPA, SH2D3C, PCDHA8, DGKB, TKFC, USP34, ACO1, ATP6V0E2, MINK1, ESRRA, HRNR, PCYOX1L, OR10K1, EFTUD2, INSL3, CASKIN1, FUT6, TXNDC2, NBPF12, PRAMEF6, DENND2C, FAM8A1, ALDH1A3, CLP1, ABCD4, LYST, SPNS3, MLXIPL, CYP2C18, AGAP6, NHSL3, ROGDI, HPSE, SGO2, POTEB2, MYO5C, SULT1E1, NELL1, BRCA1, FAM120B, SLC28A3, PPP1R37, DAG1, CNOT2, CELSR2, PIK3C2B, ATN1, MTTP, CHAC2, LCE5A, PPM1L, CTNNAL1, ZC3HAV1, ATP7B, RBFOX2, SLC39A13, GPAT2, CNTNAP3B, PITX3, KRT82, LAMP1, TSPYL5, CHD3, PDZD9, ZDHHC13, WBP2NL, SDK2, FAT1, SVIL, ZNF135, CRHR2, FCRL5, CDV3, EVC2, INTS11, ATP9A, NUP205, RNFT1, TRIM64B, IKZF3, RPL12, SMN2, MMP25, LNP1, ZNF236, CCNB3, NUTM2D, MDN1, HTT, CHRNA6, RHBDD2, AIP, TGM1, WNT9A, ORM1, LIMCH1, ANKRD36, CES5A, MPPED2, ZNF443, ZNF638, MUCL3, FOXD4L3, SLC34A1, MUC22, HCRTR1, NAT8, DEFB129, RNF144A, CERS2, ZNF804B, SMPD1, RAPGEF1, MAP2, MMRN1, PLIN1, KRTAP10-11, GOLGA6L1, CLN8, NABP2, CLCN6, SYDE2, TLN2, DIO1, GCLC, ABCB6, LEPR, MPRIP, COX6A2, MUC4, ADAMTS18, HACD4, ZCCHC2, SLC2A6, PHLDB1, RAB5A, MAP1A, OR12D2, CLDN3, SAA2, NEK9, DUS3L, TNN, RAD54L, SCAP, BRAT1, CTAGE8, PSMA8, C5, GCNA, UTP14C, SPATA31A6, TMC7, PPIP5K1, MYO10, EVA1C, ABCG2, MUC20, VWA8, CARD10, SBSN, TOPAZ1, ZNF880, VCX3A, SPDEF, PPIL2, KRTAP1-1, ZBTB10, ARHGAP9, SPATA25, HELQ, GBGT1, ANAPC5, STAT1, OTOG, LRP8, ATF7IP2, OR2T35, GIGYF1, ESPNL, ADCY4, SIX3, MFSD6, SIPA1, EPS8, SPTBN4, HLA-DRB1, ZNF823, NUP42, NLRP12, TGOLN2, SON, ALMS1, HOOK2, HDHD3, NEK4, NAALADL1, OR5M1, SLC4A11, SPECC1L, MCC, OR2T7, ACTL8, OR5M3, COQ8A, FLG, FAM171A2, SERPINB10, KLKB1, RNF43, FADS6, MYRIP, XPNPEP1, FLG2, DLGAP4, ETNK1, ST7L, KRTAP4-16, DNAH8, ARHGAP4, POU4F2, CHERP, USP29, ITPRID2, NBEAL1, PCDHGA5, VAV3, ARHGEF5, PCNT, OR4B1, LRPAP1, ZBTB4, PDCD11, ZNF268, TNC, HLA-A, SMTN, TMEM175, CNTROB, SGPL1, KLK6, TET2, GOLGA8N, VNN1, DNHD1, BPIFB3, PRAMEF7, SRGAP1, SAMD1, BLTP3A, TTC13, AR, GAK, ERAP2, KRTAP10-3, FCGBP, SVEP1, TEDDM1, RGS19, KIF3B, CSNK1D, CIPC, ACP5, BPTF, C1orf115, FSIP2, FAM171A1, MUC5B, HTATSF1, B3GNT4, CD109, ZNF141, SLX4, PADI3, MTFMT, NRXN1, PCDHA2, SFXN3, MTR, GPRC5B, SCN10A, MEI4, TJP3, L3HYPDH, OR51B6, ZNF70, ZNF626, UQCRC1, C1orf174, NANOS1, CEP350, OR1J4, CHPT1, ATXN2, OR2T34, NAV2, PILRB, ATG2B, GDF1, ZNF208, FAM110A, PTGS1, TINAG, TENM3, A1BG, SH2D5, PROZ, ASNS, C6orf132, PFKP, CFAP251, PRAMEF12, BRINP2, PCLO, CILP2, PCDHA1, C2orf76, EXOC6, A4GALT, MUC6, AHNAK, POLR3G, RAB3IL1, CHST8, TCF15, OR2B3, PSMB2, MAGEC3, ITIH2, SOX21, EIF4G3, PUS7, OR8U1, NCF1, KRTAP5-7, SPEF2, PNO1, GPX4, YME1L1, PDS5A, MCHR1, PRAG1, TMED6, SYNE2, ESRP1, TNRC6C, INTS10, IL32, ACOT7, MEGF6, CAB39L, POM121, IVL, FAM111A, DDOST, PDE3B, ZNF226, ZNF345, OR2M4, NOP2, DROSHA, HELZ, AKAP8L, FAT4, CCDC39, LRRC37A2, ATXN3, SLC12A2, COL6A3, GGN, EBLN2, SERPINB12, GOLGA6L6, MMEL1, GPR148, C8B, TBX2, PIWIL2, OTOL1, ODR4, DCHS1, PNPLA6, DDX60L, NRAP, TMPRSS7, MAP3K5, CASP7, ZNF571, DUOX1, ASXL1, CAPN2, LURAP1L, ZNF71, AADACL3, NPC1L1, GIMAP2, CWC22, SYNGAP1, CNBD2, KRT40, KIAA0586, KRT86, ZNF77, GOLPH3L, CTSB, FGD5, HLA-C, PCDHA13, GSPT1, PLB1, GATA6, TWIST1, TSLIG3B, XPR1, DBX2, UNKL, WIPF2, OR11H1, NBN, ZBTB24, NCAPG2, KCNRG, HK2, ATAD5, IGFBP2, CEP164, PRDM9, KRTAP10-4, SELENOM, GCNT4, DSPP, HIVEP1, RSPH6A, HROB, SPDYE1, MAPK12, ACTR10, TBXA2R, TAF12, STARD9, LOC102724197, FBN2, LMO1, GAS2L2, DAPL1, TIMELESS, ALG14, FAT2, NCAPH, FFAR3, PIGZ, INF2, SHC2, FAM178B, ZSWIM3, TAF1A, DCST2, SEZ6L2, AGAP3, TNFAIP2, PTPRR, UPK3BL1, SCAF1, PEX5, MTMR11, ARSF, ATP12A, MAP3K15, OGFR, MON2, NBPF20, SUGT1, POU3F3, EDA2R, RHOBTB2, OR7G1, SWT1, MARCHF9, BRI3BP, GAREM2, NOXRED1, ERBB2, ERI2, SLC12A7, NTRK1, GRIK4, MMP20, SEMA6D, TCEA2, PAPLN, KMT2C, TSC2, DOCK8, TLR2, RTL1, ANKRD13A, NINL, DNAH11, VPS37B, MRC2, ARK2C, GFY, NPEPPS, FAM131B, HTR5A, ASCL4, ATP2B3, CX3CR1, IWS1, NSUN7, COL24A1, KRT77, CCDC154, CNTNAP3, POM121L2, PLAGL2, LGALS4, EPX, ZSCAN29, PEX6, PABPN1L, SDCBP2, PRB1, MYO1A, CDKAL1, CDK10, B3GNT6, SATL1, ZNF93, TTN, GPR142, NID1, FBXO2, KRTAP5-5, ZNF575, ALK, GRID2IP, DHRSX, PFKFB3, DPP6, EEF1AKMT2, SACK1H, NDUFV3, GDF7, LRP10, AVPR1B, ADGRV1, DCAF8L2, WDR76

Column: NIHMS753666-supplement-2.xlsx-pVA03-GENE_IDS
Genes (1991): RNPEP, TUBAL3, DOCK6, HRC, P3H4, RAB27A, ITPRIPL1, CLDN16, PRUNE2, FOXRED2, HSPG2, ZNF585A, MYCBP2, CBL, ABITRAM, ECM2, CIMIP2A, PCDHA10, SMIM34, LRRTM4, TMPRSS9, USF3, NUTM2G, TGOLN2, NOP58, CFI, NPBWR2, GOLGA8T, TMEM245, ARHGAP24, DMBX1, OR4F17, RNF19B, HEATR1, UBR3, LAMA5, CCDC81, MAN2B1, B4GAT1, LMO7, PYGM, ABCD4, ACBD4, RESP18, PGAP6, ZDHHC13, SPTBN4, HLA-DQA1, ADGRF3, LIPG, RBM20, MPDZ, ADCY7, MUC13, SP140, HLA-DQB1, DUS3L, NECAB2, PEX6, DDX24, PRNP, ZNF284, FAM161A, SEC62, ZNF230, TTC7A, EMG1, CFAP210, KRTAP10-11, ADAM8, PIGT, KCNU1, PAM16, TRPM3, MYO1A, KANSL1, CDHR5, ZNF664, MRGPRX1, ANKRD30B, ARHGEF10, C8A, TIMCC, MLYCD, MDC1, TRDMT1, SLC38A12, ZNF91, FABP9, FAM171B, FCGR2A, SPATS2, NIBAN3, ENOSF1, FOXD4L3, LRRC39, KRT18, ZNF418, CTCFL, MAP4K2, DYNC2H1, SPEG, ZNF425, OR2T29, SRRM2, MKNK2, OR51A4, SPATA31E1, OGDHL, CSPP1, P3H3, VPS13A, PDZD8, CELA2B, ZNF71, FBRSL1, ADAMTS5, HTR2A, TAAR6, PLAT, USH1C, LSM14B, CCDC7, DTNB, PTPN13, RALGAPA1, DECR1, SH3TC1, SLC9A6, AGTPBP1, RNF135, RGPD3, OR4M1, PCDHA8, HNF4G, AGAP6, CHD3, COL18A1, NEDD1, NME7, ADCYAP1R1, DOCK10, CBR4, SEMG1, CALCR, NR1I3, NVL, IK, KMT2D, IFNAR1, DNLZ, IL21R, TTR, KIF26A, PAQR4, LACTB, CFAP46, ERCC4, CRLF2, CC2D1B, ZMAT1, MOCS3, CIMIP4, NLRP11, GADD45GIP1, ZNF808, FGFR3, BSN, HARS2, ADAT3, ABCA12, ROMO1, MRC2, PER3, COL11A2, ABCA4, SLCO4A1, POU6F1, OSTF1, SORT1, ALPK1, RNF149, MAPK11, LRRC27, LY6L, CELSR1, NDST2, SPMIP4, EPB41L2, CNOT12, CCM2L, NAV3, ZNF440, MROH9, BRI3BP, CAMK2D, GPR84, WRN, CDC42BPG, TSFM, ANGEL1, PDPR, ATP8B1, SYT7, NABP2, OR52B6, PIGO, ZNF441, CCDC175, OR4Q3, MFSD6L, UNKL, ADGRL1, CSF3R, CCDC71, USP17L18, TTC28, AHCYL1, TRAF3IP2, CCDC149, SYNPO, FARS2, SHANK1, ZNF567, NPIPB11, CHD1L, DYSF, ZNF585B, DAAM2, TMEM132B, SLC34A2, SEC63, PIF1, MOSPD2, ADAM29, RP1L1, PCDHGB2, NBPF1, BCL2L12, SETD4, DRC11, MRPS9, TICAM1, GTPBP3, ZBTB7C, MUSK, FAM149A, MAD1L1, GLS, CLCA1, ADGRA2, SMCR8, MAZ, F5, MYH8, ZAN, SPP1, ENSA, DCT, COQ5, ZNF157, PEX5, WDR90, ZNF546, FOXD1, DPPA4, MUC2, SDHD, MKI67, TPSB2, LIG4, RCL1, BRD10, SNRNP200, TTI1, INF2, LMTK3, C1QTNF4, KRT86, TTLL7, HRCT1, RAET1G, MCM5, KRTAP4-5, PIMREG, BMP2K, SRGAP3, MYO7B, PRB4, SLC6A19, KRT82, NEFH, KRT75, UPK3BL1, OR4A16, NAP1L3, MICALL1, EP300, SERPINB4, TMEM219, DCBLD2, PIDD1, LMOD3, KMT5A, DNAH9, ANKK1, RNF220, LRRC2, CIT, RCAN2, ZNF674, KRT35, ANGPTL7, PLXNB1, ADAM7, PCNX1, PYROXD1, TMX2, GPR137, KRI1, VILL, RTP4, OR4C13, IARS1, GGT7, CMTR1, VSTM5, CHRND, NPIPA8, NACAD, HPS6, ZSWIM6, SHOX2, C3, SLC4A2, SLC43A1, SHANK2, PLSCR5, MX1, LONP2, TLL2, CNBD2, MUC22, DGKH, EFL1, CARD11, PKD2, ZNF365, COL4A3, ICE2, POLE3, RBM11, ACAN, DLX6, SYNE2, PREX1, NOP9, PLG, CYP2S1, EPB41L4A, PCIF1, PRKD3, TBX4, MMP14, LMNTD1, FBXO11, GARRE1, ELP1, MBD3L3, OR2T33, SEMA6A, HCN3, POU2F1, CEP85, TRMT44, NTRK1, WBP2NL, FAT2, SSC5D, CEP135, PABPC3, SAMD12, MPZ, ANKS1B, GDF9, MUC4, PDCD2, OR5K1, PCNT, BLVRB, MUC17, MAGEA12, MAML2, NLRP9, LNP1, DCAF8L2, TRABD2B, NCKAP1L, ANGEL2, INTS5, GOLGA3, NKX2-3, OBSCN, ARL6IP4, PPRC1, KLHL31, LILRB5, OR4X2, PRG2, BCL2A1, PPP1R3E, ZNF224, SPATA31F1, PHF21A, WEE2, ANKRD31, EFCAB13, DRD5, C17orf58, ZNF844, ZC3HAV1, PEG3, FAM216B, MPHOSPH8, DDX51, PRDM12, DEPDC7, MED15, UAP1L1, LRP11, C17orf107, ALKBH8, OTOG, TMEM207, ZNF208, USPL1, TNFRSF10C, CCDC88A, NOB1, LHX3, SAMD9, CPED1, CEP192, ZFR2, SLC16A7, AGAP4, KRTAP5-4, MTX3, HSF1, MICALL2, EFNB1, SH3GLB1, TIE1, PALMD, EDEM2, APOBEC1, TRERF1, ESX1, IL20RA, PHKB, DOCK1, CLCNKB, TRIOBP, CATSPERT, CLVS2, IGF1R, SMIM18, ZIC5, PTPRH, OR52B2, KMT2E, ZKSCAN8, NXPH3, TSC22D4, CFAP54, INPP5K, CYP3A43, CYP26C1, ARSD, GP1BA, AXIN1, ECHS1, ITPRID1, ZNF626, PEX39, ZNF511, KIF27, SLC4A9, FAM241B, ZDHHC4, FAM13C, NLRP2, CPSF7, PCDHB15, RRBP1, GPC6, TMOD4, PPP2R1B, KRT9, ZC3H6, SLC26A5, PSMD5, RBM15, KIFC2, TMPRSS3, MUC3A, TRIM35, IGFBP6, PILRB, UBASH3A, KRTAP5-5, MAS1, SCRIB, ALK, PCDH15, LRRC75B, ADGRA1, ZNF280D, GOLGA8H, SP8, LRRC38, XKR7, TINAG, AXL, MRPL51, CD248, ITPRIPL2, ENC1, TP53TG3D, TBCCD1, ZDBF2, FUT4, LRP8, ATXN7, METTL23, ADCY10, CAPRIN2, PLCB1, RHNO1, PRR36, FBF1, ATAD3C, GALNT18, MYL11, FAM169A, FIG4, DZANK1, AP1G2, ZNF429, NAGLU, PRMT3, CACNB1, SPINK5, GOLGA8R, INTS7, SHF, CXCR1, NWD1, C16orf96, NUP214, SOWAHC, JMY, ZNF232, CACNA1A, SAMD1, GTF2E2, FRG2, RTF2, KDM5A, MROH2B, LRRC34, MC5R, FRMPD2, MAML1, MSH5, RAP1GAP, C2CD3, RASAL1, NPIPB5, CPSF1, ZNF586, ZNF280C, PLEKHG3, C6orf132, YME1L1, PLAU, DENND4B, ZNF154, LDB3, PFKFB3, FAT4, RGS6, SENP5, DSPP, TGS1, UVSSA, GALNT11, PRB1, SLC13A2, ATXN3, TMC7, ZNF787, PDE4DIP, NOC4L, TRAK1, PABPC1L, USP13, SLC8A3, BCR, KNG1, RAD9A, PCNX3, NFE2L3, RNF20, ANO8, TMEM150B, UPF2, VPS37D, ANKRD34B, NXNL1, EPHA7, PLIN4, DRC4, MRPL58, ARHGEF5, MUC16, GLA, PCOLCE2, HERPUD2, PCDHA1, TRIP10, SLC2A3, BAG6, DNA2, SURF6, DTHD1, PNKP, NEB, LILRA2, KHDRBS2, TMF1, PNPLA3, LPIN2, SCAMP2, ZNF343, CRLF1, GMPR, XBP1, DCHS1, CAPN13, PTPN3, LILRA1, SEZ6L2, ZNF143, MUC19, RIPK3, TMEM38B, SLC34A3, SAMD11, DUSP18, FBRS, ADAMTS20, EXO1, LIMA1, GOLGA8A, NEO1, FANCA, ZNF596, PROB1, ADAMTS8, KCNQ5, KIF25, TNFRSF18, SH3BP4, CYP4F3, BARD1, AR, FLG, CEP164, TYRO3, RICTOR, CDK9, SYCP2L, FBXO46, SYNPO2L, GRK7, RPGR, ZNF845, RANBP9, ZNF558, PCDHB12, GBE1, CEP131, VWA3A, C5orf47, KLRF2, SUCNR1, SLC9A5, HGFAC, AGAP3, LYST, ZNF100, TMEM145, ZSCAN32, GPR107, CEBPA, SEC24C, LANCL3, WDR75, RAI1, KIF14, ZSCAN20, OR2T34, LRRC31, KRTAP1-1, VWDE, SSTR1, NOXO1, NTRK2, SPTBN1, TAX1BP1, CFAP77, FLRT1, METTL4, ITGAD, POM121, SPHK2, OTUD7A, HAL, ATF6, STAT6, SH3D19, CSF1R, AGBL3, ABCF1, RYR1, ALMS1, GBP7, PCDHB13, FHAD1, SLC7A3, OR10J5, YAP1, ZNF77, NEFM, SULT1C2, ZNF219, GBF1, TPR, REST, PADI3, APTX, AHSA1, ZC3H12D, APBB1, TAL1, TSPO2, VSTM4, HBS1L, HARS1, STAB2, DCAF17, ZXDA, DNAH1, ARSF, ARID3A, PRKRA, PDGFRL, TPM4, LIAT1, IL10RA, MEF2A, SIPA1L1, KRTAP4-12, EPOR, ATRIP, MYO1C, NCKAP5, AFF1, FOXD4L1, MYO1G, ZNF195, NOTCH4, ASPN, PPFIA4, PTGR3, ZNF226, SEMA4D, EPHA6, GAGE12J, ZDHHC11, TUBA8, ZNF827, DEFB110, PI15, DNAH10, BHMT2, SLC9A4, ATP13A1, VPS33A, METTL6, ZNF213, TEKTIP1, KRABD5, ANGPTL3, SLC25A48, PCDHAC1, MAGEE2, ZC3H3, LOC400499, PLXNB2, RUFY1, EMX2, FUT3, RSAD1, TBP, RRP12, CCNYL1, SON, GAL3ST2, REXO4, GALNT16, ACAA1, DHRS2, CATSPER2, ZNF791, RGPD4, NPR3, EFEMP1, SLC35E4, ZNF880, ERCC6, FOXD3, RNF103, RASGRP4, CSF2RA, ANKRD30A, ZNF101, CCR8, OR2T2, MROH2A, CCDC120, MTUS1, ATN1, MYBBP1A, LZTS3, ADAMTSL1, C1QTNF2, MOGAT2, FEZF1, TENM2, CCDC177, INO80B, C6, XIRP2, ZNF267, CTNNAL1, TEKT5, DDX49, KRTAP5-7, ZXDB, PDE3A, AUTS2, SLC67A1, CDX2, NPHP3, NDOR1, ZNF93, GOLGA8J, CHADL, GARIN1A, SCARB1, SAFB2, ANKLE1, TMCO4, LRP4, GAGE10, CDK5R2, DTNBP1, LRP5, DMRTA2, ZFP36, DTX2, MESP1, TLN2, C19orf38, POP5, SPARCL1, PCLO, RPL3L, SIRT6, ACADSB, HLA-DRB1, KIF1A, SMG8, PRX, OTUD6B, EDC3, ADAMTS16, MYO3A, DYRK3, SLITRK6, OR10G9, SULF1, PRPS1L1, CLEC18A, CHD7, CDCA8, KRT6B, ADAM12, POLQ, BHLHE41, LRRC49, TTLL8, DNAJC13, HES6, METTL15, CNTNAP3, KMT2B, MN1, TSHZ1, BIN1, AHNAK, NCMAP, KDM3B, MUCL3, PFKL, OLR1, WDR45B, MAPT, PHC3, AGAP5, CDH26, TRIM24, TRIM50, VCX3A, WDR36, ZNF850, PRDM9, ALX4, SPAG1, CROT, DGKQ, SLFN13, AHCYL2, PCDHB3, CCDC74B, COL17A1, ADAMTS18, CYP4V2, PRB3, PIEZO1, PPP2R3A, AHNAK2, ABHD17A, SLC35A5, WDR76, TMEM176A, SUV39H1, SPEN, SMTNL2, GLDN, ARHGAP33, TENT5A, FAM120B, ESYT1, LRRC45, TEPSIN, SYVN1, ADAP1, IFNA10, ZNF576, ZNF205, GAB2, YY1AP1, BAZ1B, ACO1, BTLA, KIF21B, OR5F1, ANXA3, NTSR1, PACSIN2, ICAM1, ADAD1, FABP1, DOK7, SLC15A1, ARL13A, ARMC9, DDX60L, UACA, SLC12A8, FLT1, APOL1, TBL3, ODF2L, ATXN1, NOG, DNAH17, RPUSD1, FAM178B, LIX1, KBTBD8, RNF123, GPATCH4, DOP1A, FLNB, HLA-B, TMPRSS7, PILRA, PLEKHA6, DPY19L3, GUCY2D, HOMER3, ARNT, SLC7A13, STK11, DNAAF5, MTERF2, KHSRP, GALNT7, RCOR2, TRAFD1, PPP4R1, PELP1, CABIN1, HLA-A, ZNG1B, PTCHD3, ASMTL, PLCZ1, ZNF57, EPB41L4B, ADAMTS7, DHX57, IRF2BPL, PCDH8, OR4B1, ITGA11, APLP2, TRIM15, ZFHX4, CEP152, BICRA, FREM2, PDE7B, RPP40, CBX4, ZNF571, C8orf34, TMEM67, GALNT5, GZMB, FEZF2, MLH1, NDUFB10, METTL26, MSANTD4, ZNF529, TCF25, FLG2, STAC2, KDM6B, SMYD1, MMACHC, UGT2B7, HLA-DQA2, IKZF2, SIN3A, TMEM175, ZNF212, MMRN2, PHACTR1, IQCH, SMC1B, MAP7D1, MAMDC4, RMP64, SMLR1, EIF4ENIF1, PKD1L1, NCAPH, TONSL, STAG3, RGS12, TTC16, ENGASE, RBMXL3, ZNF43, GALNTL5, FRG1, IL2RG, TAS1R1, ADNP2, SLC30A9, TSPEAR, PKDREJ, MRTFB, CCDC89, TGM6, CFHR2, TDG, SLIT3, CPXM2, SLC6A3, CACTIN, GLI1, ADPRHL1, HSCB, TIRAP, MYO16, COPB1, SENP6, EDIL3, ANKRD52, IQCE, MAP3K4, SSH2, TRPM7, INTS4, TMEM154, C7orf25, PRB2, FBXO24, PIGL, PLD1, CCL19, OR5M3, SUMO3, SNAPC4, GPER1, KRTAP12-1, CD38, CENPB, ITPR1, IRS2, WWOX, TRIB3, LZTR1, PCARE, SLC7A2, BTBD7, WDR86, MYO15A, SPANXC, ARFGEF1, PCDHA12, PLA2G2D, ITPKB, STXBP5L, C6orf47, TMEM231, AK2, LGMN, KRTAP5-10, CALB2, RAD51B, SLC45A1, FUT5, CEP250, GOLGA8S, TECPR1, NOTUM, RNF148, NCAPD3, TRIM67, RBM28, PAH, COL14A1, PKP1, PTBP2, DENND6B, ZMYM6, AKAP5, PLEKHG1, LIFR, MRPL54, TMEM139, DHRS4, FAM135A, MSH3, THNSL2, MIIP, CEP295, ANXA5, DNER, ANK3, TECTB, FAM47A, SYT12, VEZF1, IGSF1, NRK, XYLT2, C10orf71, ATP7B, MYH7, SIRPG, KIAA1549, NR4A3, TRIM64B, GMEB1, IL11, CHAF1A, CNOT2, TSNARE1, NACA, POLG, GAREM2, ABCC1, CHST14, DAB2IP, ARHGAP4, SYNE1, DYNC2LI1, GAGE2A, HLA-C, FOXR1, LRRC37A2, NOX3, PTGES2, LRTM3, ERICH3, CTNS, TBXA2R, CERKL, GLMP, FIBCD1, GSG1L, SPG11, ARHGAP9, SLC19A1, APEH, LRP2, AMDHD1, NPIPB6, GPX1, GATA6, LACTBL1, ZNF544, ZNF462, KY, CCDC63, WDR62, ZNF841, PHRF1, KRT26, PARP12, CGRRF1, KIF3B, CFAP206, ERAL1, CREBBP, TXNRD3, SHQ1, GATA3, C2, CTBP1, DNAH11, TSPY8, KCNN3, SLC45A2, CNTNAP3B, SPDYE1, MAML3, FAM47C, MYO7A, SAMM50, TOP6BL, SORL1, NUP93, FCN2, ASAP2, SPARC, CHD9, FBXW8, UTF1, NR2F1, TNRC6B, SBF1, ERAP2, SOWAHA, NWD2, CD163, SKIC3, BCHE, TTBK1, NEUROD4, CGB8, FOXK2, ROBO3, OGFR, KIAA0319L, DUOXA1, BDP1, TSSK2, FAM20C, DNAH12, UBXN11, ZNF90, MLLT3, IL33R, LILRA6, LIMS1, AFP, ZNF549, KRTAP9-1, ECEL1, CEP112, AVEN, ONECUT2, CNTNAP5, ITGAX, ONECUT3, PHYH, MARS1, EVI5, SH3BP1, ZNF708, HTT, SLC36A3, NLRP1, GRIK3, RERE, CCDC61, KLHL25, CCDC183, FAM186A, MCM9, OAS3, WNT10A, PGPEP1L, MPRIP, HNRNPDL, SCAND3, IQGAP1, STK35, TPSD1, ADAM9, CLSTN1, KCNC3, PRG4, GDF7, IKZF5, CDC45, KRTAP4-3, CASKIN1, PSMB9, KIR2DL1, TRPM5, TSC2, SFTPA1, P2RY8, EIF4G1, CCL8, NOP14, OR2H1, MC2R, PLD2, SPRY4, KLHDC4, SEMA4G, PLCB3, DSP, ZNF766, NRG2, ZNF646, TNFRSF4, AP3B1, DHX8, IMPG2, ANPEP, ARHGEF37, DNAH14, LTBP2, EHBP1L1, FABP7, NUDT16, ZNF721, TCFL5, DUOX1, ERICH6, TLN1, DPH7, PDX1, NLRC3, SPATA31A6, PRKAG2, LRRK2, FAM8A1, PLXNA1, CAMKK2, MACF1, DBF4B, CDON, SEPTIN7, APOBEC3C, ARMCX4, NIN, FAM187B, PCBP3, ADAT1, DERL2, AHCTF1, WDR25, DBX2, USP32, MAGEE1, GOLGA8N, BAIAP3, NDUFV3, DARS2, GMEB2, YARS1, ANKRD26, OR11H1, ERAP1, KRTAP9-2, SNX27, DDX50, CCDC106, ADAM17, CLIP2, PCDHA5, GOLGA6L2, PRAMEF4, CNDP1, CHPF2, ZNF726, MMRN1, HDAC6, TIMM22, SEMA6B, PCDH7, FAT3, CEACAM6, PRSS27, HMX3, PCDHA13, TIAM2, GOLGA6D, IDNK, LLGL1, IL1RAPL2, DERL3, SETD2, ACAT1, PLCL1, KBTBD13, ATXN10, H1-6, SOX3, KRTAP4-7, BCL11B, CD5L, BTNL9, KRT12, MYLK2, IGHMBP2, MYH11, AREL1, SETD1B, ZNF730, ACAD8, ARX, TTC27, RWDD1, CITED2, GAD2, TXNDC2, ZNF480, ATAT1, AKNA, EXOC6B, SAPCD1, SLAIN1, ANKRD36, RMDN3, SPACA3, ACADL, HIVEP1, ISM2, NISCH, ATL3, MYO1E, SARM1, PLBD1, MEMO1, EHBP1, AMZ1, AOC2, HAUS1, GLIPR1, ZFYVE27, IFT74, TCHH, GATD3, MED16, CHTF18, KRTAP10-6, ZPBP, EPHB1, TSC22D1, MPHOSPH10, ADAMTS2, LHX4, UBQLN1, AIP, SYCE2, FRMD5, KLK11, PCDHB7, PTS, EID2, ELOF1, SCAF4, ZNF804B, NCAM1, ZNF345, IL9R, TBC1D31, MARCHF7, SCN9A, CRAMP1, ARID2, C9, OSBP2, VCX, EXD3, SEC16A, MMP2, GOLGA5, SPAG8, KRTAP4-6, KRT76, SPATA31H1, DST, CTNNBIP1, CATSPER3, RPL14, TPCN1, FERMT1, NYNRIN, EIF3A, PALLD, KMT2C, MANEA, DCLRE1A, ARHGEF12, ZNFX1, CD109, SLC37A1, PRAMEF1, ESPNL, ABCA8, COBL, SBSN, IKBIP, AEN, PRKDC, WWP2, ACSF2, CLIP4, HRNR, DHX16, KRTAP4-2, RP1, TRIM38, ICOSLG, TLR5, RBBP8NL, MYO15B, TMEM115, TNRC18, HOXA3, GOLGA6C, SYNJ1, CROCC, ADAMTS14, CSRNP1, ESRRA, NCOR2, ZNG1A, DENND2C, LILRB2, GPSM1, ZNF419, FBXO21, SLC13A1, UGT1A10, SDK1, NECAB3, PHLPP1, DNAH6, CLCN1, PCDHA11, MOGS, MFSD12, CACNA1S, ASTN2, IL40, LYSMD4, PLEKHH3, FERMT2, TCF21, LBP, TMEM232, CHST15, ANKRD9, PDIA2, TENT2, MAP3K10, SMAP1, PGRMC2, DOT1L, SPMIP11, TPSAB1, ATXN2, GTF3C2, POTEH, LMF2, CDH11, RETSAT, TUBB8B, IVL, CILP2, CPT1A, PLEKHG6, TUBGCP6, NOXRED1, RNF213, ZNF729, HRG, DRD4, DDX21, PLB1, YLPM1, PLCB2, SIPA1, CMYA5, APC2, C11orf52, POLR3D, THOC2, NRDE2, POTEM, COL7A1, APCDD1L, CACNA2D3, ARID1B, AKR1C1, CC2D2A, ZNF681, OR10Z1, CTNNA1, CANX, ME2, TRIM48, CCDC88B, SLC6A5, TMEM128, ZNF746, QRICH2, ATAD3A, PAPLN, RABGAP1L, TEX15, GOLGA8Q, SLC10A3, PITPNM1, PXDNL, ZNF749, SLC9B1, CNOT1, MUC21, ATP8A1, HTATSF1, PLA2G4E, RPTN, OTOF, MAN2A2, FAM13B, AKAP8, INPP4A, NLRC4, IMPDH1, MUC6, UBXN6, AGFG2, ADGRA3, TXNDC5, CYSLTR2, EFCAB6, PCDHA7, MAPKBP1, ATP5F1B, SLC24A1, DACT3, CD93, TMEM80, FBXO36, WFDC8, F7, PNPT1, TUBA3E, HSDL2, GHDC, ZNRF1, RGMB, MRPL28, ANKUB1, TBCEL, TFAP2D, IGSF9, SHC2, SP9, KRT10, POLR3C, CEP128, PTPRQ, ZFYVE16, UGGT1, WIZ, USH2A, EPHB4, TMC2, NEDD4, ARMC8, PIWIL2, PPP6R2, FOXP2, CAMTA2, HLA-DRB5, EPHB6, CCAR2, POTEE, DOCK9, C10orf53, ZBED4, PARP3, RAB11FIP3, VPS72, NBEAL1, TRPA1, ZMYND10, DNAH8, FAF1, FREY1, SZT2, SHANK3, CDK11B, ITGB4, FBXO16, CGREF1, OR2T35, ABT1, ANAPC5, THSD7B, METTL27, IRX1, RBM34, POLH, HS6ST2, ATP1A4, POLM, MFF, FOXO3, DHTKD1, CCDC159, ICA1L, GOLGA8O, P3H1, WDR41, ARHGAP5, BRCA2, EFR3A, FMN2, EEA1, FBXO5, MAGI3, MUC7, SEMA4C, SYCE1, TYK2, BARX2, NPHP4, CMBL, IQSEC3, IL1R2, ZNF700, PRKD1, WASF3, CMTM7, STK33, RHBDD1, ANKRD11, EVL, SGCZ, MUC12, PLPBP, BRWD1, PODXL2, ZNF623, TTN, TRPV2, DIPK1B, CRYAA, CLDN5, AIMP1, ERMAP, GTF2F1, PTPRT, SLC4A11, ENAM, NEU4, TCOF1, SIPA1L3, KAT6A, GNB4, VSIG10, ANO6, CABP5, EXTL3, PKD1, ZNF714, CRNN, ZNF516, BLMH, CPZ, G6PC2, KCNC2, ZNF391, DNAH2, CAPN2, ALG13, HAGH, SPRN, MADCAM1, P4HA3, TNKS, AFTPH, ATP12A, DENND4A, SBF2, TTC6, LAMB4, COL25A1, TES, LRFN3, ZNF141, BCLAF1, SLC12A4, SLC12A6, ARID5B, HOXB4, FAAP20, C19orf25, UBQLN3, TTLL5, JAML, SEMA4B, RBFOX2, THOP1, FOXD4L5, NOL11, UNG, ATG2A, ACADVL, GCN1, IFITM5, ODAD2, ZNF30, FRMD3, USP42, FRMD1, RAPGEF1, TSHR, PISD, ACKR2, CCNJ, JMJD1C, SFMBT2, CLK3, OR5H2, EVPL, SNTG2, DHCR24, GOLGA6A, ZNF660, SLF1, GOLGA8K, H1-5, C8G, IGFN1, ZNF492, OVOL3, PCSK5, KLHL4, AIF1L, DHX37, CCDC40, OR5K3, VRTN, VSIG2, ADCY4, RADIL, SP1, RHBG, FADS6, TBC1D8, TPRX1, RTBDN, APPL2, CCSER1, TTLL4, MUC5AC, MRPL21, ABCB10, MAK16, ANKRD22, ADCY2, COLGALT1, AKAP12, CPEB2, KRTAP5-1, UMODL1, SLC8B1, OR4C46, POC1A, ABCA3, PSMG1, RELT, AGER, RAX, TECTA, RFTN2, CTAGE1, FOXO6, SKIDA1, ZNF66, SLC12A2, HEATR5A, ATP8B3, LRP1, PCED1A, NUDT19, NAA80, NUP205, SRP68, PERM1, PGBD5, NPIPB12, AP1S3, NCR3, TSC22D2, FAM186B, GABPB1, DDO, CBLC, SLITRK5, SPINDOC, BOD1L1, OR2T10, NFATC2, SUGCT, NECTIN2, ALPG, SCNN1D, LRRC37A, TCIRG1, SAA4, ZNF536, MOV10L1, VTCN1, AGL, NPIPB13, KRTAP4-8, DIAPH1, PACSIN1, VPS45, ARHGEF17, PUS10, RBM12B, XXYLT1, UBR4, RHOT2, CTIF, RPRD2, TMEM8B, REPS1
